Source: Rummagene, which extracts columns of genes from supplementary tables. Genes are given as human symbols even where the study used another organism, and not in the table's order.

Genes (22): CALB1 IL6R EGFR PLAT BDNF CTCFL IL18 CAV1 FKBP5 CAMKK2 CXCL8 C5AR1 HSPA8 IL17A LGALS3 CR1 TAC1 IFI16 KLF4 IFITM3 GFAP CCL20
Column: main.nxml--Gene
Caption: five functional categories of inflammation, protein folding/trafficking, complement activation, calcium homeostasis, and amyloid/tau processing (**Table 1**)  ADRD risk/pathology genesCCL20CTCFLCXCL8EGFRGFAPIFI16IL-17IL-18IL-6RKLF4LGALS3TAC1CAV1FKBP5HSP90HSPA8IFITM3C3/4C5AR1CR1CALB1CAMKK2BDNFCCK/BRPLAT

Genes (29): F3 NCK2 EFNB2 ANGPT2 EPHB4 STAT1 TGFB1I1 PDGFC MAP3K1 STAT3 HRAS FRS3 GRAP PIK3R2 PRKACA ANG PRKCG PRKCZ SPHK2 PAK1 EPHB3 PRKCD PRKCH PXN RHOC WNT10B PRKCE JAG1 RHOB
Column: mmc2.xlsx-COVID-19-Angiogenesis_P00005
Caption: Table S1. Differentially expressed genes depicted in Figure 1C

Genes (29): PXN MEN1 TAC1 BAD MEF2D CXCL2 PRKCD STAT3 JAK2 ITGAV CXCL1 TACR1 PDPK1 CALM1 AP2M1 SP1 KLF4 MCL1 PRKACA ACAT1 PRKCE YWHAB BCL2 MYC CCKBR YES1 CXCL8 GNB1 ROCK1
Column: mmc2.xlsx-COVID-19-CCKR_Signaling_Map_P06959
Caption: Table S1. Differentially expressed genes depicted in Figure 1C

Genes (27): MAP3K2 YWHAG PRKCH RAPGEF1 PPP2CA PRKCZ DAB2IP PRKCD STAT1 MAPK13 PRKCG RRAS2 GRAP STAT3 CBLB MAPK9 MAPK11 PPP2R5B HRAS SPRY4 MAP3K1 PRKACA PRKCE YWHAB RAC3 EGFR CCM2
Column: mmc2.xlsx-COVID-19-EGF_Receptor_Signaling_Pathway_P00018
Caption: Table S1. Differentially expressed genes depicted in Figure 1C

Genes (29): SYT4 STAT3 GNAI3 GNRH1 SP1 SMAD5 CAV1 TGFBR3 MAP3K8 YBX3 PRKACA POU2F1 MAP3K9 MAPK11 ADCYAP1 MAPK13 PRKCE CACNA1S NAB2 GNB1 TGIF1 SMAD4 BMP6 MAP3K1 MAP3K2 ID3 PCP4 DGKZ DUSP1
Column: mmc2.xlsx-COVID-19-Gonadotrophin-releasing_Hormone_Receptor_Pathway_P06664
Caption: Table S1. Differentially expressed genes depicted in Figure 1C

Genes (29): ARPC4 GRAP PAK5 IFNGR1 STAT1 PDPK1 PRKACA JAK2 RHOC CX3CL1 SOCS5 PLCH1 ROCK1 RAC3 FPR1 FPR2 ALOX5AP GRK2 C5AR1 GNG5 PRKCE RRAS2 RGS1 CXCL10 STAT3 CCL2 PRKX GNAO1 GNAI3
Column: mmc2.xlsx-COVID-19-Inflammation_Mediated_by_Chemokine_and_Cytokine_Signaling_Pathway_00031
Caption: Table S1. Differentially expressed genes depicted in Figure 1C

Genes (28): NTN4 ITGAV MAP3K2 LIMS1 RAPGEF1 ITGA8 RAP1A GRAP PIK3R2 COL4A1 ITGB1 RAP1B MAPK13 HRAS LAMB3 RHOB MAP3K1 ILK ITGB8 RND3 COL5A2 PXN RAC3 RHOC COL4A2 ITGA6 CAV1 MAPK9
Column: mmc2.xlsx-COVID-19-Integrin_Signaling_Pathaway_P00034
Caption: Table S1. Differentially expressed genes depicted in Figure 1C

Genes (13): NFKBIA RAC3 NCK2 HLA-DQA1 HRAS MAP3K1 PTPRC CALM1 PPP3CB B2M PAK1 MAPK9 PIK3R2
Column: mmc2.xlsx-COVID-19-T_Cell_Activation_P00053
Caption: Table S1. Differentially expressed genes depicted in Figure 1C

Genes (30): PRKCG FZD6 GNG5 PPP2CA SMAD4 PPP2R5B WNT10B PRKCD PCDHAC1 PCDHGC5 PRKACA SMARCE1 ANKRD6 CTBP1 SMAD5 MYC FAT3 SMARCA5 GNB1 PCDHGC4 CTNNAL1 CDH5 WNT11 BMPR1B PPP3CB CDH20 SMARCA4 PRKCE CELSR2 PRKCZ
Column: mmc2.xlsx-COVID-19-Wnt_Signaling_Pathway_P00057
Caption: Table S1. Differentially expressed genes depicted in Figure 1C

Genes (12): ARAF CTNNB1 PIK3C2A RHOC MAPK10 PIK3R2 PRKD3 PLCG1 MAP3K1 PKD2 FGFR1 BRAF
Column: mmc2.xlsx-AD-Unnamed_1
Caption: Table S1. Differentially expressed genes depicted in Figure 1C

Genes (17): BRAF PRKACB PLCG1 ARAF CPE CCND1 MAPK7 CTNNB1 ARRB2 KLF4 CAMKK1 MAPK10 YES1 CASP3 BAD PKD2 ELK1
Column: mmc2.xlsx-AD-Unnamed_4
Caption: Table S1. Differentially expressed genes depicted in Figure 1C

Genes (13): PIK3C2A SPRY4 PLCG1 PKD2 RHOQ BRAF RASAL2 ARAF MAPK10 MAP3K1 MAPK7 SPRY1 PRKD3
Column: mmc2.xlsx-AD-Unnamed_8
Caption: Table S1. Differentially expressed genes depicted in Figure 1C

Genes (10): DUSP1 PBX1 SMAD4 CTNNB1 ELK1 TRAM1 MAP3K1 KAT2B ASCL1 PRLR
Column: mmc2.xlsx-AD-Unnamed_13
Caption: Table S1. Differentially expressed genes depicted in Figure 1C

Genes (13): PLCG1 INPPL1 ARAF RHOC ITGB2 ARRB2 PRKACB GNAT1 CCL21 BRAF PRKX ACTA1 SOCS4
Column: mmc2.xlsx-AD-Unnamed_20
Caption: Table S1. Differentially expressed genes depicted in Figure 1C

Genes (15): LAMB4 ITGB2 PIK3R2 ITGB5 PIK3C2A ARAF ACTA1 MAPK10 BRAF ELMO1 ILK RND2 MAP3K1 RHOC LAMB2
Column: mmc2.xlsx-AD-Unnamed_28
Caption: Table S1. Differentially expressed genes depicted in Figure 1C

Genes (11): PIK3R2 MAPK10 CD74 CD3D ARAF BRAF HLA-DRA HLA-DMB MAP3K1 LAT PLCG1
Column: mmc2.xlsx-AD-Unnamed_32
Caption: Table S1. Differentially expressed genes depicted in Figure 1C

Genes (15): CCND1 SMAD4 CDH23 SFRP4 ARRB2 SMARCD3 PCDHB11 SMARCAL1 PCDH1 SMARCC1 CTNNB1 FAT1 HDAC1 ACTA1 SFRP2
Column: mmc2.xlsx-AD-Unnamed_35
Caption: Table S1. Differentially expressed genes depicted in Figure 1C

Paper: PMC9508696
